Paper: PMC11744703
Source: Rummagene, which extracts columns of genes from supplementary tables. Genes are given as human symbols even where the study used another organism, and not in the table's order.

Column: ADVS-12-2409756-s001.docx-3-Antibodies
Genes (10): IDH3G TFAM IDH1 IDH2 IDH3A MYDGF IDH3B AQP1 GAPDH MFN2
